Gene lists read by software from the paper's tables and supplementary files (Rummagene). Names were converted to human gene symbols, whatever the organism studied; row order is not kept.

Genes (13): AKT1 EGFR ERBB2 GSK3A GSK3B MAP2K1 MAPK1 MAPK14 MTOR PARP1 RB1 RPS6 RPS6KB1
Column: 41598_2020_77335_MOESM4_ESM.xlsx-Supplementary_Table_3-Supplementary_Table_3_Antibodies_used_in_integrated_multi-platform_RPPA_analysis; 41598_2020_77335_MOESM5_ESM.xlsx-Supplementary_Table_4a-Unnamed_1; 41598_2020_77335_MOESM5_ESM.xlsx-Supplementary_Table_4b-Unnamed_1; 41598_2020_77335_MOESM6_ESM.xlsx-Supplementary_Table_5a-Unnamed_1; 41598_2020_77335_MOESM6_ESM.xlsx-Supplementary_Table_5b-Unnamed_1; and 3 more
Caption: suppliers acquired on all three RPPA platforms were used for further analysis (Supplementary Table **S3**)  Supplementary Information

Paper: PMC7738515
